Paper: PMC7309246 (part 1 of 2)
Source: Rummagene, which extracts columns of genes from supplementary tables. Genes are given as human symbols even where the study used another organism, and not in the table's order.

Column: vdaa061_suppl_supplementary_tables.xlsx-Table_S1-Supplemental_Table_1_List_of_primers_antibodies_and_abbreviations_in_this_study
Caption: and real-time PCR were performed as previously described.18 Antibodies and primers are provided in **Supplementary Table S1**  Click here for additional data file
Genes (71): ADAMTS1, AGRN, APMAP, APOLD1, ATRX, BCKDHB, BGN, BOC, CCN1, CCT2, CDH1, CDH2, CDKN1B, CLTC, COL14A1, COX7B, CST3, DEPTOR, ECM1, EDIL3, EFEMP2, EFTUD2, EGFR, EIF4A1, FBXO32, FLNB, FN1, FST, GAP43, GAPDH, GFAP, GNG7, GPR19, HIPK1, HNRNPK, JAG1, KDM5C, LAMB2, LOXL2, LOXL3, LSAMP, MAGT1, MAMDC2, MEGF6, METRNL, MMP2, NEO1, NOTCH1, NPM1, P4HB, PDGFRA, PHTF1, PLAT, POSTN, PRKCZ, PTPRZ1, RAP1A, RSBN1, SEMA3A, SLIT2, SLIT3, SNAI2, SOX2, SPICE1, TGFBI, TIMP2, TLE2, TNC, TPM1, TTK, VCAM1

Column: vdaa061_suppl_supplementary_tables.xlsx-Table_S2-Unnamed_6
Caption: and real-time PCR were performed as previously described.18 Antibodies and primers are provided in **Supplementary Table S1**  Click here for additional data file
Genes (974): ABCA3, ABCB5, ABTB1, ABTB3, ACACB, ADAMTS14, ADAMTS9, ADARB2, ADHFE1, ADORA1, ADRA1D, ADRB2, AFAP1L1, AGAP2, AGRN, AHNAK, AHR, AHRR, AIF1L, AIFM2, AJAP1, AJUBA, AKAP6, AKNA, ALDH3B1, ALKBH7, ALPK2, AMN1, AMOTL2, AMPH, AMT, ANAPC16, ANKRD10, ANKRD30B, ANKRD33B, ANKRD46, ANXA11, ANXA13, AP3M2, APOLD1, AQP4, ARHGAP18, ARHGAP23, ARHGAP26, ARHGAP27, ARHGAP9, ARHGEF2, ARHGEF37, ARID5B, ARL4D, ARNT2, ARRDC4, ARVCF, ASB1, ASB13, ASS1, ATAD1, ATF3, ATG4D, ATP1A3, ATP2B4, ATP5F1B, ATP6V0A2, ATP7B, ATP8B1, ATXN7, AXIN2, B3GALT5, BAALC, BAG1, BAIAP2L1, BAZ2A, BBC3, BBS1, BCAM, BCAR3, BCL2, BCL2L1, BCL2L13, BCL6, BEAN1, BEGAIN, BEND7, BEST1, BEX2, BICC1, BIRC3, BKGD, BLTP1, BMAL1, BRSK2, BTBD9, C1QTNF1, C22orf23, C2orf15, C3orf62, C7orf57, C8orf33, CA11, CA13, CAB39L, CACNB4, CACNG4, CADM4, CALD1, CAMSAP3, CASKIN1, CASP5, CAV2, CAVIN2, CCDC146, CCDC160, CCDC169, CCDC92, CCDC9B, CCNA1, CCNB1IP1, CCNDBP1, CD44, CD55, CD83, CD9, CDC42BPA, CDC42EP3, CDH1, CDH13, CDH16, CDH20, CDH23, CDH5, CDKN1B, CDKN1C, CEACAM19, CEBPD, CENATAC, CEND1, CES2, CFAP418, CFLAR, CGN, CGNL1, CHCHD10, CHCHD3, CHCHD6, CHDH, CHST11, CHST9, CISH, CITED2, CKB, CLCF1, CLDN1, CLIP1, CLK1, CLK4, CLMB, CLN8, CLSTN2, CLYBL, CMPK2, CMTM4, CNN1, CNR1, COL11A1, COL14A1, COL17A1, COL18A1, COL21A1, COL4A5, COL9A2, COMTD1, COQ9, COX19, COX5B, CP, CPEB3, CPEB4, CPNE7, CRB2, CREBL2, CRIM1, CRMP1, CRYAB, CRYL1, CSF2RB, CSPG5, CTDSPL, CTF1, CTNNA2, CTNNBIP1, CTXN1, CUX2, CX3CL1, CXCL11, CXCL16, CYBRD1, CYCS, CYFIP2, CYGB, CYP27A1, CYP27B1, CYP2E1, CYP2U1, CYP4B1, CYP4V2, CYRIA, CYSTM1, CYTH3, DAAM1, DACH1, DAGLA, DAPK1, DCLK1, DCUN1D2, DDIT3, DENND3, DEPTOR, DHRS12, DHRS3, DHRSX, DIPK1B, DIRAS1, DISP1, DLG5, DMGDH, DMRTA2, DNAAF9, DNAH1, DNAJB9, DNAJC27, DNAJC4, DNAJC6, DOCK8, DOCK9, DOK5, DRAM2, DRC10, DTD1, DTNA, DUSP16, DUSP4, DUSP8, DYSF, ECHS1, ECI1, ECM2, EFEMP2, EFHD1, EFNA2, EFNB3, EGFR, EHD4, EIF4A2, ELAPOR2, ELFN2, ELOVL7, EML2, EN2, ENHO, ENPP5, ENTPD4, ENTREP1, EPB41L4A, EPHA10, EPSTI1, ERN1, ESRRA, ETNK2, EXD3, EXPH5, EZR, FAIM2, FAM107A, FAM110B, FAM110C, FAM124A, FAM167A, FAM241B, FAM43B, FAM89A, FBLN1, FBXO32, FBXO44, FBXO6, FCGRT, FGF12, FGF2, FGFR2, FHDC1, FHIP1A, FHL1, FJX1, FLRT2, FMO1, FNDC10, FNDC3A, FNDC4, FNDC8, FOLR1, FOXO1, FRS3, FRY, FSTL4, FYCO1, GAB2, GABARAPL1, GADD45G, GALNT5, GARIN5A, GAS7, GATA4, GBA2, GCOM1, GDF15, GFAP, GHITM, GJD3, GLIS2, GLIS3, GLUL, GNG7, GNRH1, GOLGA4, GOT1, GP1BA, GPCPD1, GPR155, GPR161, GPR75, GRAMD2B, GRID1, GRIN2A, GRM7, GRTP1, GSG1L, GSTM4, GUCY1A2, HAGHL, HAPLN3, HCN2, HCN3, HDAC9, HEATR5A, HIPK3, HKDC1, HMGB3, HMX1, HOMER2, HOXB3, HOXD13, HOXD4, HPD, HPSE, HRK, HS3ST1, HS3ST3B1, HSD17B14, HSD17B2, HSF2BP, HSPA1A, HSPA9, HSPB3, HUNK, ICAM5, ICOSLG, IDH3A, IFIT2, IFITM2, IFRD1, IGSF9B, IL17RB, IL1RAP, IL34, IL4R, IL7R, IMMP2L, INHA, IRF1, IRF5, IRF7, IRX1, IRX3, ISCU, ITGB4, ITGB8, ITIH5, ITPKB, ITPR1, ITPR2, IVNS1ABP, IZUMO4, JAKMIP2, JAZF1, JDP2, JMJD1C, JMJD8, JMY, JPH2, JUP, KBTBD11, KCNH2, KCNIP4, KCNJ2, KCNJ4, KCNJ5, KCNJ6, KCNK13, KCNK2, KCTD1, KCTD6, KDR, KIAA0040, KIAA1549, KICS2, KIFC3, KIRREL3, KLC2, KLC3, KLF15, KLF5, KLHDC10, KLHDC7B, KLHDC8A, KLHDC9, KLHL24, KLHL5, KLK10, KLK5, KRCC1, KRT23, KRT4, KRTAP7-1, KSR1, L3MBTL1, L3MBTL3, L3MBTL4, LAMA1, LAMA5, LAMB2, LAMP5, LARS2, LAYN, LCN1, LCN2, LCOR, LETM2, LGALS3, LHFPL6, LLGL2, LMBR1, LMF1, LNX2, LOC728743, LONP1, LOXL4, LPIN1, LRATD2, LRIG2, LRP6, LRRFIP2, LRRN1, LYNX1, LYPD1, LZTFL1, MAB21L1, MACC1, MACF1, MAFF, MAFK, MAGI1, MAMDC2, MAP1LC3A, MAP1LC3B, MAP3K8, MAP3K9, MARK1, MBNL2, MBOAT1, MCF2L, MCOLN3, MCRIP2, MCUB, MEF2A, METRN, MEX3A, MFAP5, MFGE8, MGAT5B, MIB2, MINDY2, MIPEP, MKNK2, MMP17, MOCS1, MRPL15, MSI1, MSX1, MTHFD2L, MTM1, MTMR10, MTUS1, MTX3, MYADM, MYH2, MYL2, MYLIP, MYO5B, NAALADL2, NAXD, NCS1, NDRG2, NDUFA12, NDUFAF4, NDUFB2, NDUFS7, NEBL, NELL2, NEO1, NFE2L3, NFIB, NFKBIZ, NHSL1, NHSL3, NIBAN1, NICN1, NKX2-5, NKX3-2, NLGN1, NME5, NME6, NNT, NPAS3, NPR3, NR1D2, NR4A1, NRBP2, NRCAM, NRG2, NT5C2, NTF3, NTM, NTNG2, NUDT4, NUP210, NXF3, NXPH2, OGDH, OGDHL, OLFM1, OLFM2, OLFML1, OSBP2, OSBPL1A, OSBPL3, OSGIN2, OTX1, OVGP1, OXNAD1, P2RX7, P4HTM, PACSIN3, PALM, PANK1, PARD3B, PARD6A, PARP14, PARP3, PARVA, PAX6, PAX7, PBLD, PCCA, PCDH1, PCDHGB7, PCP4, PCSK1N, PCSK4, PDE1C, PDE4DIP, PDE6G, PDE9A, PDGFB, PDP1, PDP2, PDPN, PDZD4, PELI1, PEX11G, PFKFB2, PGBD5, PHACTR2, PHKG1, PHLDB1, PIK3C2A, PITPNM3, PKN1, PLAAT3, PLAAT4, PLCD3, PLCE1, PLEKHA8, PLEKHG4B, PLK2, PLXNB1, PNCK, PNMA2, PODXL, POU4F1, PPARGC1A, PPARGC1B, PPFIA2, PPFIBP2, PPIL6, PPL, PPM1E, PPM1J, PPM1K, PPP1R13L, PPP1R14C, PPP1R15A, PPP1R9A, PPP4R4, PPTC7, PRDM16, PRDX5, PREX1, PRKAG2, PRKCE, PRKCG, PRKG1, PRKN, PRMT8, PROX1, PRRT3, PRSS12, PSAP, PSG5, PSG9, PTHLH, PTPDC1, PTPRK, PTPRM, PTPRN2, PTPRR, PXDC1, PXN, QRICH2, RAB3A, RAB3GAP2, RAB3IP, RAB40A, RAB6A, RABGAP1L, RAC3, RAD54L2, RAI14, RALGAPA2, RALGPS1, RANBP9, RAP1GDS1, RAPGEF5, RARB, RASGEF1B, RASGRP3, RASSF7, RASSF8, RASSF9, RBCK1, RBM20, RBMS2, RBP1, RCAN2, RDH10, RELB, RELL2, RFTN1, RFX2, RFX3, RGL1, RGS14, RGS20, RGS6, RGS7, RIC3, RILP, RILPL1, RIMS1, RLBP1, RNF13, RNF144B, RNF182, RNF187, RNF44, RPL39L, RPS4Y1, RSPO1, RTKN2, S1PR2, SAMD14, SAMD5, SAP30L, SCARF1, SCARF2, SCG5, SCN9A, SCNN1A, SDC4, SDK1, SEC31B, SEL1L, SEMA3A, SEMA6B, SERPINA1, SERPINB8, SETD7, SFRP1, SGPL1, SGSH, SH3D19, SH3PXD2A, SH3YL1, SHROOM3, SIK1, SIK2, SIM2, SIRT4, SIRT5, SKI, SLAIN1, SLC16A1, SLC22A15, SLC22A5, SLC25A27, SLC25A29, SLC25A4, SLC26A11, SLC26A7, SLC26A9, SLC27A6, SLC29A2, SLC29A3, SLC2A3, SLC2A8, SLC35E2B, SLC35E4, SLC36A4, SLC37A1, SLC39A13, SLC3A2, SLC41A1, SLC43A1, SLC43A3, SLC46A3, SLC4A11, SLC4A3, SLC5A3, SLC5A4, SLC67A1, SLC7A1, SLC7A2, SLC7A5, SLC7A8, SLC8A3, SLCO5A1, SLIT2, SMAD6, SMAD9, SMIM29, SMO, SOCS1, SOD2, SOD3, SORCS2, SOWAHC, SOX11, SOX2, SOX21, SOX5, SP6, SPART, SPATA17, SPIRE2, SPMIP4, SPMIP6, SPNS2, SPSB1, SPTBN5, SRGAP1, SRRM3, SSH3, ST3GAL1, ST6GALNAC2, STAC, STAP2, STAT2, STEAP1, STEAP2, STK32A, STK33, STK38L, STOML3, STON2, STOX2, STX3, SUPV3L1, SUSD2, SWAP70, SYBU, SYNC, SYNDIG1, SYNE1, SYNGR1, SYNGR3, SYNM, SYPL2, SYT14, TAFA5, TARS3, TBC1D19, TCAP, TCF7, TEAD3, TENT5B, TEX264, TFAP2A, TFEB, TGFA, TGFBR2, TGIF1, TGM1, TGM5, THAP2, THBS4, TIAM2, TIGD4, TIMP2, TIMP3, TINAGL1, TIRAP, TK2, TLCD5, TLE2, TLE5, TLN2, TM7SF2, TMCC2, TMEM117, TMEM129, TMEM132D, TMEM134, TMEM139, TMEM184A, TMEM192, TMEM25, TMEM42, TMEM64, TMEM86A, TMPRSS3, TMTC1, TMTC4, TNC, TNFRSF10B, TOLLIP, TOX, TP53INP1, TP53INP2, TP53RK, TPCN1, TPK1, TPP1, TPRA1, TRAF6, TRAPPC6A, TRIM14, TRIM22, TRO, TRPC3, TRPM3, TRPM7, TSHZ2, TSPAN12, TSPAN2, TSPAN4, TSPAN9, TSSK6, TTBK2, TTC17, TTC19, TXK, TXNIP, TYSND1, U2AF1L4, UBE2E2, UNC93B1, UPK3B, UPP1, UQCRC1, USP25, USP4, USP53, USP9Y, UTRN, VAMP4, VAMP5, VEPH1, VIPR1, VIT, VN1R1, VPS13D, VPS36, VSTM2L, VWA5B2, VWF, VXN, WHAMM, WIPI1, WNT3, WTIP, WWC1, XPOT, YOD1, ZBED1, ZBTB10, ZBTB46, ZBTB47, ZC3H6, ZDHHC23, ZFHX4, ZFP3, ZFTA, ZFYVE28, ZMYND15, ZNF10, ZNF100, ZNF14, ZNF19, ZNF22, ZNF250, ZNF253, ZNF32, ZNF365, ZNF423, ZNF425, ZNF428, ZNF43, ZNF441, ZNF442, ZNF461, ZNF493, ZNF497, ZNF502, ZNF506, ZNF536, ZNF554, ZNF555, ZNF556, ZNF566, ZNF621, ZNF652, ZNF664, ZNF671, ZNF69, ZNF704, ZNF708, ZNF709, ZNF763, ZNF770, ZNF84, ZNF853, ZNF862, ZNF875, ZNF91, ZSCAN12, ZXDA

Column: vdaa061_suppl_supplementary_tables.xlsx-Table_S2-Unnamed_12
Caption: and real-time PCR were performed as previously described.18 Antibodies and primers are provided in **Supplementary Table S1**  Click here for additional data file
Genes (1276): A2M, AADAT, ABCA8, ABCB1, ABCB9, ABCC2, ABCG1, ABLIM3, ACP5, ACSBG1, ACSL5, ACSM3, ACSM5, ACSS3, ACTL8, ADAM15, ADAM17, ADAM21, ADAM22, ADAM23, ADD2, ADRA2C, AFF3, AFG2A, AGA, AGT, AGTR1, AHDC1, AHNAK2, AKR1B10, ALDH1L1, ALDH2, ALG10B, ALG6, AMIGO2, AMMECR1, AMY2B, ANGPT1, ANK2, ANK3, ANKFN1, ANKLE1, ANKRD6, ANKRD7, ANO3, ANO5, ANXA9, AOC2, AOX1, APBA1, APBB3, APC2, APLN, APOL4, ARAP2, ARG2, ARHGAP15, ARHGAP24, ARHGAP25, ARHGAP30, ARHGAP44, ARHGEF6, ARHGEF9, ARID1A, ARMC12, ARMC5, ARMCX1, ARMCX2, ARMCX5, ARMCX5-GPRASP2, ARSJ, ASB9, ASIC3, ASNS, ASTN1, ATAT1, ATF7IP, ATP10B, ATP10D, ATP13A5, ATP1A2, ATP6V0B, ATP8A1, ATXN3, ATXN7L1, AURKC, AVPR1A, AXDND1, AZGP1, B3GAT3, B4GALNT1, BAG2, BAMBI, BATF3, BCHE, BCL9, BEGAIN, BEND5, BEX2, BEX5, BHLHE41, BLZF1, BMF, BMP6, BMPR1B, BOLA1, BRF2, BTBD8, C10orf90, C16orf89, C1QTNF2, C1R, C1RL, C1S, C1orf122, C1orf198, C1orf52, C1orf54, C1orf74, C5AR1, C5orf58, C6orf52, C8orf48, C9orf50, CACNA1H, CACNA2D1, CACNB2, CADM2, CALCB, CALCRL, CALHM5, CALN1, CAMK2D, CAMKK1, CAPN6, CAPS, CARS1, CASP8, CAT, CBX2, CBX4, CC2D1B, CC2D2A, CCDC106, CCDC136, CCDC137, CCDC152, CCDC24, CCDC40, CCDC42, CCDC85A, CCDC89, CCDC97, CCNB3, CCND2, CCNK, CD163L1, CD180, CD2BP2, CD300C, CD33, CD36, CD68, CD74, CD79B, CDC42EP1, CDCA8, CDH12, CDH18, CDH6, CDK18, CDK5R1, CELF6, CFB, CFH, CFI, CGAS, CGREF1, CHAC1, CHD4, CHFR, CHI3L1, CHL1, CHMP1B, CHMP2A, CHN2, CHRM3, CHRNA9, CHST1, CINP, CLCN2, CLCN4, CLDN12, CLDND2, CLEC11A, CLGN, CLIC2, CLMN, CLSTN3, CMTM8, CNIH2, CNKSR2, CNTN4, CNTN5, CNTNAP1, CNTNAP2, CNTNAP4, COG2, COL24A1, COLEC12, COX7B2, CPE, CPT2, CPXCR1, CRABP2, CREB3L4, CREG1, CRIP1, CRIP2, CRIPT, CRISPLD1, CRYBA2, CRYGS, CSF1R, CSMD1, CSNK1D, CST7, CSTA, CTAG2, CTCFL, CTSD, CTSF, CTSH, CTSO, CXADR, CXCR4, CYB5R5, CYBC1, CYP19A1, CYP1A1, CYP1B1, CYP2R1, CYP46A1, CYP4F11, CYP4X1, CYRIA, CZIB, DAAM2, DACH1, DAND5, DAPK2, DBP, DCT, DDO, DDX60L, DES, DGKG, DGKQ, DHRS2, DIO2, DIPK1A, DIPK2A, DIS3L2, DLX2, DLX3, DLX5, DNAH10, DNAH11, DNAH5, DNAJB4, DNAJC12, DNALI1, DNHD1, DNM3, DOCK10, DOCK2, DOCK4, DPH2, DPM2, DPPA4, DPY19L2, DPYD, DSEL, DTX3, DUSP2, DYNC1I1, DYRK1B, DYRK2, DYRK3, EBF1, ECH1, ECM1, EDC3, EDEM3, EDN2, EDNRB, EEF1A2, EEIG1, EFHD1, EFS, EGF, EHBP1, EHBP1L1, EHD3, EID3, ELAPOR2, ELAVL4, ELF5, ELL2, ELMO1, ELMOD1, ELN, ELOVL1, EMB, EML6, EMP2, ENOX2, EPHA3, EPHA5, EPHX2, EPS15, EPS8, ERAP1, ERAP2, ERC2, ERF, ERMAP, ERMN, ESPN, ESRP1, EXOC1, EXOSC5, EYA1, F2R, F2RL2, FABP4, FABP6, FABP7, FAF1, FAH, FAM117B, FAM131A, FAM133A, FAM13A, FAM13C, FAM171B, FAM174A, FAM174B, FAM178B, FAM184A, FAM24B, FAM3B, FAM78A, FAM81A, FAM9B, FANCF, FAP, FAT2, FAT4, FBXW7, FCGBP, FETUB, FGF1, FGF13, FGF21, FHAD1, FHL3, FIBCD1, FILIP1L, FLRT1, FLVCR2, FMN1, FMN2, FMO3, FMOD, FOXD2, FOXG1, FOXJ3, FOXN3, FOXR2, FPGT, FRMPD3, FTL, FTSJ3, FUT1, FUZ, FZD5, GAB1, GAB3, GABRA3, GABRB1, GABRB3, GABRG1, GABRG2, GABRG3, GAD1, GALC, GALK1, GALM, GALNT10, GALNT13, GAR1, GATA2, GBA3, GCLC, GCNT3, GDAP1, GDPD1, GEM, GEMIN6, GGN, GGT7, GHR, GIMAP2, GLI1, GLI3, GLYATL2, GNAI1, GNAL, GNB4, GNL2, GNPDA1, GNPTAB, GPBP1L1, GPM6B, GPNMB, GPR162, GPR37, GPR55, GPRASP1, GPX7, GRAMD2B, GREB1, GRIK5, GRM1, GSDMC, GSTO2, GTSF1, GUCY1B1, H1-10, H1-2, H1-4, H2AC15, H2AC17, H2BC12, H2BC21, H2BC5, H3-3B, H3C4, H4C8, HAND2, HARS2, HBB, HBE1, HBEGF, HBG2, HDHD3, HECW1, HEPH, HEY1, HEY2, HGD, HHAT, HHIPL2, HIPK2, HLA-DMA, HLA-DPA1, HMOX1, HNF4G, HNMT, HOXA10, HOXA7, HOXC6, HS2ST1, HSPB3, HSPB7, HSPB8, HTRA3, ICAM1, ICAM2, ID1, ID4, IDS, IER5L, IFI16, IFI27, IFI27L2, IFI35, IFI44, IFI44L, IFITM1, IFITM10, IFT70A, IGFN1, IGSF10, IGSF5, IGSF9, IL11, IL13RA2, IL17RD, IL18R1, IL1R2, IL20RB, IL21R, IL31RA, IL6R, IMPA2, IMPACT, INHBE, INPP4B, INPP5B, INPP5J, INSM1, IPPK, IQGAP2, ISG20, ISG20L2, ISL2, ITGA4, ITGA7, JAKMIP1, JAKMIP2, JHY, JPH1, KALRN, KBTBD8, KCNA6, KCNAB3, KCNB2, KCNE4, KCNG1, KCNJ8, KCTD15, KDM4A, KIAA0319, KIF21B, KIF2C, KIF5A, KIF5C, KIF7, KISS1, KLF11, KLHL9, KLK15, KLK2, KRABD2, KRT75, KRT81, KTI12, KYNU, LAGE3, LAIR1, LAMA2, LAMB3, LDB1, LDHC, LEAP2, LEF1, LFNG, LGMN, LHX8, LIPT1, LMO1, LMO2, LMO3, LMO4, LNPEP, LNX1, LPL, LPO, LPXN, LRP1B, LRP8, LRRC15, LRRC37A3, LRRC41, LRRC42, LRRC8B, LRRIQ3, LRRK2, LRRN4CL, LSP1, LTC4S, LY96, LYG2, LYN, LYPD5, LYPLAL1, LZTS1, M6PR, MACROD2, MAFB, MAGEA1, MAGEA11, MAGEA8, MAGEB18, MAGEB6, MAGEC1, MAGEC2, MAGEE1, MAGEH1, MAGI2, MAGOH, MAK16, MAML3, MAN1A1, MAN2A1, MAN2B2, MANBA, MANEAL, MAOA, MAOB, MAP2K5, MAP2K6, MAP3K4, MAP7D2, MAPRE3, MAST4, MAT1A, MB, MCAM, MCTP1, MDK, ME1, MECOM, MEF2C, METAP1, METTL18, MFAP3L, MFSD2A, MGAT4A, MGMT, MGP, MGST1, MID2, MIGA1, MILR1, MINAR1, MISO1, MLH3, MLLT11, MLLT3, MLXIP, MMP13, MMP14, MMP3, MOB3B, MOGS, MOV10L1, MOXD1, MPP7, MPPE1, MR1, MRAP2, MRFAP1L1, MRPS21, MSR1, MSX2, MTF1, MTMR8, MTTP, MUC15, MYBPH, MYL6B, MYLK, MYOM3, MYT1L, NAA11, NALF1, NAMPT, NAP1L2, NAP1L3, NAP1L5, NARF, NAT10, NAT14, NAT16, NAT2, NAV1, NCAM2, NCBP2, NCKAP1L, NCSTN, NDN, NDRG4, NDST3, NDST4, NECAB2, NEGR1, NEIL3, NFASC, NFE2, NFXL1, NHERF1, NIT1, NLGN3, NLRP1, NLRP11, NLRP2, NLRP4, NLRP5, NME3, NMRAL1, NOP58, NOTUM, NOVA1, NPAS1, NPB, NPFFR2, NPY1R, NR1D1, NR4A2, NRG4, NRP2, NRSN2, NTNG1, NUDT10, NUDT12, NUDT17, NUMBL, OCIAD1, ODAD2, ODF2L, OGFRL1, OLFML2B, OLFML3, OR3A2, OR51B4, OR51B5, ORAI3, ORC1, ORM1, ORM2, OSBPL7, OSBPL9, OTOGL, OTUB2, P2RX4, P2RX7, P2RY1, PABPC4L, PAGE1, PAGE4, PAGE5, PAM, PAPPA2, PAQR5, PAQR6, PARS2, PASD1, PAWR, PAX1, PBXIP1, PCDH10, PCDH17, PCDH7, PCDHA6, PCDHAC2, PCDHB11, PCDHB12, PCDHB13, PCDHB15, PCDHB2, PCDHB4, PCDHB5, PCDHB6, PCDHB7, PCDHB8, PCDHGA1, PCDHGC5, PCGF1, PCLO, PCSK1, PCSK5, PDE3A, PDE3B, PDE4A, PDE4B, PDE4D, PDE7A, PDE8B, PDGFA, PDGFRL, PDK4, PDLIM3, PDLIM5, PECR, PELO, PEX16, PEX5L, PFDN6, PFKM, PFN2, PGAM2, PGGHG, PGM5, PGRMC1, PHF23, PHKA1, PIGK, PIK3R1, PKIA, PKIB, PLA2G4A, PLAAT1, PLAC1, PLCB1, PLCB4, PLCL1, PLD6, PLEKHA6, PLEKHM3, PLP1, PLRG1, PLSCR1, PLTP, PLXDC1, PLXNB3, PNMA8A, POF1B, POLG2, POLR1B, POLR1H, POLR3G, POP1, POU3F3, PPFIA4, PPIH, PPIL2, PPP1R11, PPP1R12A, PPP1R1C, PPT1, PRAME, PRDM6, PRIM2, PRKAA2, PRKACB, PRKAR2B, PRKCZ, PRMT6, PRPF38A, PRPF40B, PRR22, PRR3, PRRT2, PRRX1, PSD4, PSENEN, PTBP2, PTCHD1, PTER, PTGS1, PTPN22, PTPN3, PTPRCAP, PTPRH, PTRH2, PWWP3B, PYGO2, PYROXD1, QPRT, QSOX1, RAB26, RAB3B, RAB3IL1, RAB9B, RABGGTB, RAC2, RADX, RAG1, RAP1GAP2, RAP2B, RARA, RARRES2, RASSF5, RBM24, RBM47, RBP4, RCAN1, RCOR2, RDH12, RGMB, RGS16, RGS17, RGS2, RHBDL1, RHEBL1, RHOB, RHOBTB3, RHOQ, RIC8A, RIMKLA, RIMS2, RIMS3, RIOX2, RLF, RNASEL, RNF11, RNF111, RNF150, RNF157, RNF17, RNF187, RNF217, RNLS, ROS1, RPF1, RPL13A, RPS6KA5, RPS6KC1, RRAGC, RRP8, RSPO4, RTP4, RUFY3, RUNX1T1, RWDD3, RXRA, RXYLT1, S100A1, S100P, S1PR1, SACK1E, SAGE1, SAMD11, SAMD13, SAMD15, SAYSD1, SBSN, SCAMP3, SCN1B, SCN2A, SCN3B, SCP2, SCPEP1, SCRG1, SDR42E1, SEL1L3, SELENBP1, SELENOH, SELENOP, SELL, SEMA3C, SEMA3E, SEMA4B, SEMA6A, SEMA6C, SEMA6D, SERPINA3, SERPINA5, SERPINB7, SERPINE1, SERPINF1, SERPINI1, SESN2, SESN3, SF3A3, SF3B4, SGCG, SGK1, SH3BGR, SH3BP4, SH3RF3, SHC1, SHISA3, SHISA4, SIPA1L2, SIRT7, SKIC8, SKIL, SLAMF7, SLC16A4, SLC19A3, SLC1A3, SLC24A1, SLC25A10, SLC25A22, SLC27A3, SLC2A11, SLC2A13, SLC30A1, SLC35D2, SLC36A1, SLC38A9, SLC39A11, SLC47A2, SLC4A2, SLC50A1, SLC6A1, SLC6A15, SLC7A11, SLC7A7, SLC9A5, SLC9A9, SLCO1B3, SLCO1C1, SLCO5A1, SLFN5, SLITRK2, SLITRK5, SLU7, SMOC1, SMOC2, SMPDL3B, SMTN, SMUG1, SNAI1, SNCG, SNIP1, SNTG2, SNX10, SOBP, SOHLH1, SORCS1, SOX15, SOX18, SOX6, SP110, SP140L, SPAG16, SPEG, SPIN3, SPINK1, SPINK13, SPOCK1, SPSB2, SPTA1, SQSTM1, SRD5A3, SRPX, SSBP2, SSBP3, SSC5D, SSPN, SSTR5, SSX1, ST6GAL1, ST6GALNAC3, STIL, STK31, SULT1A1, SULT1C2, SUPT4H1, SUSD4, SV2A, SYCE1, SYF2, SYK, SYNGR4, SYT1, SYT13, SYTL1, SYTL3, TAB3, TAF10, TAF9, TAFA2, TAMALIN, TBC1D16, TBL1Y, TCEA3, TCEAL2, TCEAL7, TCEAL8, TCEANC2, TCHH, TCIM, TEDC2, TENT5C, TEX101, TEX11, TEX19, TFCP2, TFRC, TGFA, TGFB3, THBS1, THBS2, THRB, THSD7A, THSD7B, THUMPD2, TIGD1, TIGD2, TIGD7, TLCD1, TLE1, TLL2, TLNRD1, TLR1, TLR3, TLR6, TM2D1, TMC6, TMCO6, TMEM144, TMEM169, TMEM186, TMEM223, TMEM229B, TMEM47, TMEM59, TMEM59L, TMEM63C, TMEM69, TMEM88, TMOD1, TMPRSS15, TMSB4Y, TMT1B, TMTC2, TNFAIP2, TNFRSF10C, TNFRSF11B, TNFRSF9, TNFSF4, TNIK, TNNT1, TNNT3, TOE1, TOR1AIP2, TPRG1, TPST1, TPTE, TRAM1L1, TRAPPC14, TRIM11, TRIM25, TRIM3, TRIM36, TRIM47, TRIM52, TRIM9, TRIP11, TRMT112, TRPM2, TRPS1, TSC22D2, TSNAX, TSPAN1, TSPAN10, TSPAN31, TSPAN6, TSPAN7, TTC1, TTLL7, TUBA3C, TUSC3, TUT4, TXLNG, TXNDC12, TYRP1, TYW3, UCN, UFSP1, UGT1A8, UGT8, ULK1, UNC13D, UQCC4, USP2, USP24, USP33, UST, UTP11, UTP14A, UTP3, UTY, VAMP8, VANGL2, VASH2, VAV3, VGF, VGLL2, VIP, VMA21, VPS35L, VSIG10L, VWA5A, WARS1, WBP2, WDR17, WDR25, WDR72, WDR73, WDR83, WDR91, WFDC8, WHRN, WIPF1, WNK3, XAGE3, XPR1, YBEY, YBX2, YIPF1, YJEFN3, YPEL2, YPEL4, YRDC, ZBED3, ZBTB42, ZBTB48, ZBTB7B, ZBTB9, ZDHHC11, ZFP36, ZIK1, ZNF100, ZNF132, ZNF155, ZNF214, ZNF215, ZNF222, ZNF223, ZNF227, ZNF229, ZNF234, ZNF235, ZNF257, ZNF281, ZNF283, ZNF285, ZNF302, ZNF324B, ZNF334, ZNF347, ZNF354C, ZNF382, ZNF385A, ZNF404, ZNF415, ZNF436, ZNF439, ZNF45, ZNF470, ZNF485, ZNF513, ZNF518B, ZNF528, ZNF544, ZNF546, ZNF568, ZNF573, ZNF581, ZNF582, ZNF585A, ZNF585B, ZNF600, ZNF606, ZNF607, ZNF646, ZNF677, ZNF681, ZNF691, ZNF711, ZNF718, ZNF721, ZNF785, ZNF793, ZNF804A, ZNF829, ZNF839, ZNF850, ZNF879, ZNF880, ZNF883, ZNF90, ZNHIT2, ZNHIT6, ZP1, ZRANB2, ZSCAN18, ZSCAN22, ZZZ3

Column: vdaa061_suppl_supplementary_tables.xlsx-Table_S2-Unnamed_18
Caption: and real-time PCR were performed as previously described.18 Antibodies and primers are provided in **Supplementary Table S1**  Click here for additional data file
Genes (918): AAK1, AASS, ABAT, ABCA5, ABCB10, ABCC4, ABHD11, ABHD3, ABLIM1, ACADSB, ACAT1, ACAT2, ACER3, ACTA2, ACTG1, ACTG2, ACYP1, ADA, ADAMTS10, ADAMTS15, ADARB2, ADCY2, ADRA2C, AFDN, AFF3, AHCTF1, AIFM2, AK5, AKR1C1, AKR1C2, AKR1C3, ALAS1, ALDH3A1, ALDH5A1, ALG5, ALX1, AMBP, AMOT, ANGPTL1, ANKRD1, ANKRD2, ANKRD39, ANKRD44, ANKRD45, ANKS6, ANP32E, ANXA3, ANXA4, AP1G2, AP3B2, AQP1, ARHGAP22, ARHGAP42, ARHGDIB, ARHGEF3, ARL4C, ARL6IP1, ARMH4, ARRB1, ASB9, ASPA, ASPM, ASRGL1, ASS1, ATAD2, ATL1, ATP13A2, ATP1A2, ATP2A1, ATP6V0E2, ATP6V1B1, ATRNL1, AURKB, B3GNT5, BARD1, BCL2L1, BCL2L11, BCL7A, BIN2, BMP2, BMP4, BMP7, BOC, BRCA2, BST2, BTG2, BTG3, BUB1, BUD13, C1orf115, C1orf226, C2CD3, C2orf72, C3, C5, C6orf15, CA2, CA4, CA8, CACHD1, CACNG4, CACNG6, CACNG8, CACYBP, CADM1, CADM4, CALB1, CALM2, CALML4, CAMK1, CAMK4, CARD10, CARD6, CARHSP1, CASKIN1, CAVIN2, CCDC126, CCDC15, CCDC78, CCDC88C, CCL2, CCN2, CCNA1, CCND1, CCND3, CCNE1, CCNE2, CCNO, CCP110, CD101, CD274, CD34, CD70, CDC25A, CDC6, CDC7, CDCA3, CDCA7, CDH23, CDH3, CDH4, CDK1, CDK2, CDK2AP1, CDK6, CDKL1, CDKN1A, CDKN3, CDT1, CEL, CELF2, CEMIP2, CENATAC, CENPF, CENPM, CENPQ, CEP55, CEP72, CEP78, CERS1, CERS4, CERS6, CFAP251, CHAF1A, CHAMP1, CHD1L, CHEK1, CHGB, CHKA, CHN1, CHORDC1, CHRM4, CHRNA5, CHST15, CILP, CIP2A, CKAP2, CKB, CKS2, CLPB, CMBL, CNIH2, COBL, COL4A1, COL4A4, COL4A5, CORO2A, CORO2B, CORO7, CPA6, CPAP, CPT1A, CRACD, CREB5, CROCC, CRY1, CSGALNACT2, CSRP2, CTBP2, CTNND2, CTSS, CTTN, CUTC, CXADR, CXCL10, CXCL14, CYFIP2, CYP27A1, CYP2E1, CYP39A1, DAPL1, DBNDD1, DCDC2, DCLRE1B, DCTPP1, DDAH1, DDB2, DDX20, DDX3Y, DENND1B, DENND2A, DENND2B, DEPDC4, DERL3, DEUP1, DGKH, DHCR7, DHRS3, DIAPH3, DIPK1B, DIRAS2, DLAT, DMD, DNA2, DNAI3, DNAJC3, DNMBP, DPF1, DPYSL3, DPYSL5, DRAM1, DRC8, DRD2, DTL, DTX2, DUSP10, DUSP4, DUSP6, E2F2, E2F8, EBF2, EBF4, ECT2, EDN1, EDN2, EED, EEIG2, EFNB2, EFR3B, EGLN3, EHF, EIF1AY, EIF4E3, ELF3, ELOVL6, EML5, ENAH, ENC1, ENDOD1, ENO2, ENOX1, ENTREP1, ENTREP2, EPB41L4B, EPHA2, EPHA4, EPHX4, ESCO2, ESD, EXO1, EXOC6, EXOSC8, F3, FAIM, FAIM2, FAM107B, FAM111B, FAM149A, FAM43B, FAS, FAXC, FBLN5, FBXO6, FDX1, FDXR, FEN1, FER, FEZ1, FGF9, FGFBP3, FGFR3, FH, FIBCD1, FILIP1, FLG, FLVCR1, FOXF1, FOXM1, FOXO1, FOXRED1, FOXS1, FRAS1, FREM2, FRMD3, FRMD4A, FRY, FUT8, FXYD6, FZD7, GABBR2, GAMT, GAP43, GAS2L3, GATA4, GBP2, GCA, GCFC2, GCLM, GCNT2, GFRA1, GGA2, GINS2, GINS3, GJA1, GK, GMNN, GMPR, GNAO1, GNB3, GNG11, GNG2, GNG4, GOLGA7B, GPC3, GPC4, GPLD1, GPR137C, GPR162, GPR19, GRIK1, GRIK4, GSR, GSTP1, GSTT1, GTF3A, HAP1, HAS3, HASPIN, HAT1, HAUS1, HAUS8, HELLS, HES1, HHIP, HIC1, HMGB1, HMGCS1, HMGN5, HOXA2, HOXB2, HOXB3, HOXB4, HOXD11, HOXD9, HRCT1, HS3ST1, HS3ST5, HSPA12A, HSPA4L, HSPH1, HUNK, HYLS1, IDI1, IER5, IGFBP2, IGFBP5, IGFL1, IKZF2, IL18, IL1A, IL1B, ILF2, ING1, INKA2, INPP5A, INPP5D, INTU, IPO5, IRF8, IRS2, IRX1, IRX5, ISOC1, ISYNA1, ITGA6, ITGB4, JAKMIP3, KANK3, KATNAL2, KAZALD1, KAZN, KCNB1, KCNC4, KCND3, KCNJ2, KCNN4, KCTD12, KDM5D, KHDRBS3, KHK, KIAA1217, KIAA1671, KIF11, KIF14, KIF15, KIF20B, KLHDC7A, KLHDC8A, KLHL13, KLHL25, KLHL29, KLK5, KREMEN1, KRT13, KRT14, KRT15, KRT16, KRT17, KRT5, KRT6A, KRT7, KRT80, KRT86, KRT9, KRTAP3-1, KYAT3, LAMA1, LATS2, LAYN, LBH, LBR, LCP1, LDHB, LEFTY2, LEMD1, LGALS9, LGALSL, LHX2, LHX4, LIG1, LIN9, LMCD1, LMO7, LONRF2, LRIG1, LRP5, LRR1, LRRC4B, LRRC63, LRRC8C, LRRC8D, LSAMP, LTBP2, LUC7L, LYAR, LYPD6, MAF, MALT1, MAMSTR, MAP1LC3C, MAP2, MAP3K5, MAP3K9, MARCKS, MBNL3, MCM10, MCM3, MCM6, MCOLN2, MDGA1, MDM2, ME2, MED4, MEIS1, MERTK, MEST, METTL21A, METTL27, MFAP5, MICB, MID1, MIS18BP1, MKI67, MLC1, MLLT11, MMP15, MMP24, MORN3, MREG, MRPL32, MRPL33, MSH2, MSI1, MSLN, MTMR6, MTSS2, MYEF2, MYH10, MYH14, MYLK2, MYO10, MYO1D, MZT1, NAA16, NAB1, NACC2, NAP1L3, NAV2, NAXD, NBEAL2, NCALD, NCAM1, NCAPD3, NCF2, NDFIP2, NDRG1, NDRG4, NEDD1, NEDD9, NEK2, NEK3, NES, NET1, NEURL1B, NGEF, NKAIN1, NKD2, NLGN4X, NLGN4Y, NMU, NOG, NOS1AP, NPAS3, NPR2, NR2E1, NR2F1, NR3C2, NRARP, NRG1, NRGN, NRIP2, NRTN, NSG2, NT5DC3, NTM, NTN1, NTRK3, NTS, NUAK1, NUAK2, NUDT15, NUDT7, NUF2, NUP210, NUP62CL, NUP93, NUSAP1, NXN, OAT, OPN3, OSR2, OTOS, PAG1, PAK1, PALM3, PARD6G, PARP1, PASK, PAX7, PBK, PCDH17, PCDH19, PCDH9, PCLAF, PCNA, PCP4, PDGFA, PDGFB, PDGFRB, PDLIM1, PDS5B, PEG10, PERP, PGD, PHACTR2, PHF19, PHLDA1, PHLDA3, PI15, PI3, PIH1D2, PIK3AP1, PIM2, PIPOX, PKIA, PKN3, PKNOX2, PKP1, PKP2, PLAT, PLB1, PLCL2, PLCXD1, PLD5, PLEKHA7, PLEKHB1, PLEKHG4B, PLK2, PLS1, PLXNA2, PLXNA4, PM20D2, PNP, PNPLA7, POGLUT2, POGLUT3, POLD3, POLR3K, POU3F2, PPFIA1, PPM1D, PPM1H, PPM1M, PPP1CB, PPP2R1B, PPP2R2C, PPP2R3B, PPP6R3, PRDM1, PRDM16, PRDX3, PREX2, PRICKLE1, PRKCD, PRKCQ, PRKD1, PRODH, PRR5L, PRSS35, PSRC1, PTCD3, PTCH1, PTCHD4, PTPN14, PTPRN2, PTPRU, PTPRZ1, PVALB, PXDC1, RAB11FIP1, RAB30, RAB9B, RACGAP1, RAD51, RAD51AP1, RADIL, RAP1GAP, RASSF2, RASSF3, RASSF5, RB1, RBM38, RBM47, RBPMS2, RCBTB2, RCOR2, RDX, RELT, RERG, RFC3, RFLNB, RGMA, RGS5, RGS9, RHBDL3, RHOBTB1, RHOJ, RHOU, RHPN1, RIMKLB, RIPOR2, RNASEH2B, RND1, RND3, RNFT2, RPL22L1, RPS27L, RPS6KA2, RPS6KA6, RRM2, RTKN2, RTN1, RYBP, RYR2, S100A4, S100B, SALL1, SALL2, SAPCD2, SBK1, SCG2, SDC3, SDK1, SEMA3B, SEMA3D, SEMA6A, SERTAD4, SETBP1, SFMBT2, SFN, SFXN2, SFXN5, SGCD, SGO1, SH3GL2, SH3RF1, SH3TC2, SHANK3, SHISA9, SHISAL1, SIAE, SIPA1, SKA2, SKA3, SLAIN1, SLC12A2, SLC12A7, SLC15A3, SLC16A10, SLC25A25, SLC25A48, SLC2A12, SLC35F1, SLC37A4, SLC38A3, SLC45A4, SLC46A1, SLC47A1, SLC4A8, SLC6A6, SLC8A1, SLC8A3, SLFN11, SLIT2, SLPI, SMAGP, SMC2, SMC3, SMC5, SNCAIP, SORBS1, SORBS2, SORL1, SOST, SOSTDC1, SOX2, SOX21, SP8, SPARCL1, SPATA13, SPATS2L, SPC25, SPCS2, SPIN4, SPP1, SPRY1, SPRY2, SPRY4, SPSB4, SRGAP3, SRSF12, ST6GAL1, STAMBPL1, STARD8, STING1, STK39, STMN3, STOX1, STRBP, SUCLA2, SUGT1, SUSD5, SYNDIG1, SYT17, TACC2, TAGLN, TBPL1, TCEAL9, TCF7L1, TCN2, TEAD2, TEK, TEKT2, TET1, TEX30, TEX9, TFAP2C, TFDP1, TFPI2, TGFB2, TGIF2, TIAM2, TIMM8B, TKT, TLE6, TM4SF18, TMEM158, TMEM170B, TMEM25, TMEM71, TMEM74, TMEM97, TMEM98, TMPO, TMPRSS5, TMT1A, TMTC4, TNFRSF21, TNFSF9, TNNC1, TNNT2, TNS3, TOX3, TP53I3, TP73, TPD52, TPM1, TPPP3, TRAF4, TRAF5, TRIB2, TRIM29, TRIM45, TRIM59, TROAP, TSHR, TSHZ3, TSPAN13, TSPAN2, TSPAN33, TTC28, TTC9, TTF2, TUBA1A, TUBB4B, TUBGCP3, TWSG1, TXNRD2, TYMS, UBD, UBE2T, UCP2, UPK3B, UPRT, USP9Y, USPL1, UVRAG, VANGL1, VAX2, VGLL3, VIT, VMO1, VPS13D, VSTM2L, VTCN1, VXN, WASF3, WDR76, WLS, WNT11, WNT3, WNT5B, WNT7B, WSCD1, WWC2, WWOX, WWTR1, XPO4, ZC3H12C, ZC4H2, ZCCHC18, ZDHHC15, ZDHHC20, ZDHHC22, ZEB1, ZFPM2, ZFY, ZIC1, ZIC4, ZNF488, ZNF536, ZNF610, ZNF618, ZNF641, ZNF678, ZNRF3, ZW10, ZWINT
